Paper: PMC4551916
Gene lists read by software from the paper's tables and supplementary files (Rummagene). Names were converted to human gene symbols, whatever the organism studied; row order is not kept.

Column: supp_gkv642_nar-00838-x-2015-File004.xlsx-Supplemental_Table_3-Supplementary_Table_3_List_of_genes_associated_with_NCOR1_cistrome
Caption: SUPPLEMENTARY DATA
Genes (1830): FAM131A, MTFR1L, GAPVD1, ARVCF, SAR1A, MAP2K5, THUMPD1, GLA, PCSK4, NAA35, TBCC, DHRS9, H2BC13, CALR, ZBTB6, MAN2A1, MTHFS, WDR81, RMI1, MINDY2, FEM1B, PIDD1, ARHGAP45, BLVRB, SPAST, TOR1AIP1, ATXN7L3, APPL1, TMOD1, FOSL2, TOMM34, PPA1, CYREN, OXA1L, PRPF38B, MED15, DNAAF9, ZNF76, SSH1, ETF1, COA6, FANCM, PCNT, SMIM14, FOXL2, SLC29A2, ANKMY2, SIRT7, GSDMD, SYNJ1, MRPL50, POLG2, MEGF8, KAT2B, SETD5, USP49, H2BC12, MRPL34, STX16, SANBR, SNX16, DLX2, UBE2H, SNX1, TBL3, RBBP5, PFN1, SNAI3, MKRN1, RPL7A, EHD4, PNMA1, NQO2, SKIDA1, SS18, ABCC1, RPP21, FKBP3, TOMM40, SMARCC1, HJV, SMPD1, TMEM68, NRROS, LSG1, ACHE, WASF2, SEMA7A, GRB10, GRB2, MYL12A, BRAF, PSMD14, USP46, SLC25A25, RNF20, KCNN4, U2SURP, APOC1, CTCF, ODC1, NDUFV2, RAN, RPL34, TSTD2, DCP1B, SP4, XYLB, LEF1, RUFY2, H2AC11, IZUMO1, WDR91, TGFBR1, RAD51C, NUP62, CTR9, CHD4, MRPL33, ZNF311, MFN2, REX1BD, S100A2, ZBED5, LPIN2, KDM6A, HRC, LMO4, PEX14, FDXR, DAZAP2, TMEM102, ZBTB48, MAP3K11, NXT1, CENPX, DOP1B, SH3BGR, PSMA5, NUSAP1, AHCYL2, PLOD3, CBX3, PITHD1, USP38, MYO18B, MRPS18B, SUSD1, PCMT1, COL15A1, HEMGN, ICAM4, NINJ1, ARCN1, ZNF777, RPP40, ZZZ3, TMBIM6, TRMT5, CPSF3, DGCR2, POLR2A, AKIRIN1, PTMA, SKIC2, C9orf43, STMP1, OR4C5, CLP1, REV1, LRIG2, UFSP1, RCAN1, UPF2, ASAH2, TOB2, COMMD3, ME1, IGLL5, NDC80, ROR2, POLE3, SMARCA5, FRG1, CEP85L, UBASH3A, TMEM50B, COX7B, DRAM2, UPF3A, PPP2R5D, ZBTB9, DDX59, HAUS4, TMEM63B, FHDC1, YIPF3, QRFP, EEF2, POU2F1, PSMD12, TPR, COCH, EIF2S2, DNASE2, ZNF428, DSTYK, BAX, PIGY, MNX1, TSC22D2, RANBP3, CSTB, UBE2B, USP15, BCS1L, TRMT10B, PSMB1, SLC35E1, BRCA1, POLR1D, SLC24A1, G6PC3, ZSCAN30, CCDC12, HOOK3, SLC25A10, SERPINB9, ZNF521, CDC25C, CREBRF, SUGP2, ATRIP, THBS3, FKBP8, BMPR1A, UBE2K, FRYL, NSMCE1, IRX5, ANGPTL2, ABCC5, PCBD1, LRSAM1, RNFT1, ZKSCAN3, AGPAT3, ZFAND3, FAM228B, SIK1, P4HA2, ABCF3, BAMBI, DLK1, FHOD1, KIF9, TRABD, PHKB, USP20, PSMD5, HIGD1A, RPS27L, BCL2L2, MFSD12, RPS6KA1, TRNP1, KDM6B, DCXR, THAP8, FLVCR1, C22orf39, ANKHD1, UNC13D, RAB33B, USP21, DHX32, KIF24, GLG1, SS18L2, ENO1, TRIP13, UGCG, PPP1R13L, SETD4, STMN3, ZNF622, SGTB, EID2B, SRSF1, RBM26, DYRK1A, CLDN6, PPP1R12C, CISD2, ZNF446, ENGASE, RANBP1, ZNHIT1, C2CD2, CA13, FBXO5, KLF16, SLC25A35, STAT6, AQP10, DMTF1, MAZ, CD63, CD68, PIGX, PPP1R9B, HNRNPH2, CHMP6, ANO8, SPRY4, FAXDC2, MAPKAPK3, TOR2A, RPL37, CTCFL, ZNF823, REXO1, KCNC3, MBLAC1, TEX10, DNAJC7, FOXK2, THOC1, GPRC5C, SZRD1, ITFG1, CDC42EP2, MNT, ZBTB21, ZNF239, GOLPH3, SON, AKAP8, LAMA5, TMEM92, MRPL48, TMEM209, CFD, PPOX, CISH, IER5L, DGCR6L, BMI1, STOML1, CRADD, DCK, PPM1H, E2F8, RPL36, TRMT112, IPO4, JUN, HDAC6, RPRD2, AKT2, ZNF747, VSIR, RBM39, PAFAH2, RAD21, SFT2D2, PPP1CC, DNAJB2, USP9X, ID1, TFEB, ECI2, KLHL21, PPM1F, TOMM6, CKLF, RALBP1, RASIP1, METTL8, VCPIP1, ZNF143, RERE, RYR1, ZNF212, MORC3, PGPEP1, KIF21A, TRMO, OAZ1, MLLT11, KMT2A, RPS19, TMEM9, PCGF3, SINHCAF, TLE2, ATP6V1E1, SIRT1, COMT, CREB3L2, SPACA9, DKC1, DNAJB12, EBI3, PGP, EME2, ZNF581, DYNC1LI2, GLRX, MYBL2, SMG9, RABEP2, H3-3B, RAB5B, ZNF641, XPC, APBA2, PAFAH1B2, NOL3, FAM76B, SSBP4, MAN1A1, CARNMT1, BACH1, MSRB1, RIOK3, H4C3, ZFP69B, KLHL20, METTL23, ZCCHC24, ZFYVE16, CCDC88A, BAIAP2, CEPT1, MCU, ACTR3C, ADAMTS3, RPL12, RAC3, DPM2, ZNF142, SNRK, SPEN, SEPTIN5, ZSCAN9, PTPRCAP, ECI1, H2BC21, CLCN6, RABGAP1, CS, METTL4, PSMB11, TAF1, LRFN4, SRSF2, DDX5, ARHGAP12, DNAJC27, SOCS5, NUMB, EPHB4, HNRNPF, NBPF1, RICTOR, ZDHHC17, FAM78A, ZC3HAV1L, SYDE2, ZNF250, LRRC8C, LTN1, SPINT1, SNAPC4, HNRNPH3, BLOC1S3, RNF170, PRDX1, HNRNPA2B1, TBXA2R, PRRT1, ZSWIM8, GTF3C2, KLHL22, NFATC2IP, OR4K5, PI4KA, KBTBD3, NUMBL, MLH1, TGS1, RAVER1, ZNF707, DCAF6, GGPS1, TCFL5, RFX1, STRIP2, ALG11, RPL27A, CTSZ, LSM3, TATDN3, UBL4A, AIFM2, PIP4K2A, C11orf24, BMF, ERI2, TOGARAM1, TBK1, FAM120A, IDI1, CAND1, TYMS, TIMELESS, ZNF296, PARP4, IFNGR2, UBE2Q2, PAICS, SMCHD1, KLF1, MATR3, ATF6B, ZNF385A, SLC7A8, ETV4, ARMC6, KCNN1, MSH5, PTPN9, TENT5B, NUP153, U2AF1, ZCCHC9, SRGN, TBC1D13, KNL1, H3-3A, AP1M1, ZDHHC8, PDXK, SPTAN1, XPO1, HMX3, ZNF146, EIF2B5, ATP1B3, ACOT7, TRIM32, GARS1, AARS1, MS4A3, GDF11, ATP5PO, MPDU1, TMCO6, KCTD13, KAT6B, SSNA1, ARFGAP2, ANKRD23, HSF4, STX10, TTC19, EEIG1, CNOT8, ANKZF1, ARID3A, UBN2, CUL7, MTDH, ZNF189, ISOC2, ADCK5, TCTA, ZNF783, BORCS6, HSD17B8, CCDC47, PDLIM7, CERS6, BPGM, EEF1D, NOXO1, DDX50, COQ8B, FKBPL, STX6, ESS2, CLTCL1, ULK3, ATP2A2, EML2, NRDC, CDH24, RAP2C, PAQR4, MRPS23, SERTAD2, ZNF768, KIF5B, MRPL52, NTHL1, YARS1, UBA2, REEP6, SMAD5, NME1-NME2, ZNF786, MAD2L1BP, ANXA7, IFNAR1, MZT1, ZBTB22, SAFB2, SPOP, SH3BGRL3, ENG, NCAPG2, HNRNPU, COX5A, C14orf93, NDUFC2, MAGT1, NAPA, FRS3, UBE2G2, PIM2, ICAM5, CYP2R1, NDUFAF3, SMAD7, TRIM33, ACAA1, BAZ2A, NTN3, ANPEP, MAP4, LRRC8A, ACBD5, BRK1, PTDSS2, ST6GALNAC2, DOT1L, TNFRSF12A, RPL15, OIP5, ADCK2, KIF2A, INTS14, SMKR1, CRKL, ARPC5L, ERP29, CEP41, GTF3C4, FAM89B, CNOT6L, FMC1, DNAJC25-GNG10, ABCF1, FAM184A, PARP12, SOX12, PAXIP1, SACM1L, NELFE, REPIN1, NDUFS4, RNF213, PHACTR4, PDK1, CNOT4, DCAF17, NLN, KDM4B, DUSP1, CCDC180, RPSA, USP34, FAM20B, BTBD1, FLNA, PLAUR, YES1, LNX2, MLXIPL, SPHK2, ECD, RAPGEF1, ATP6V0C, TMEM53, SEC22C, ACSM3, H2BC4, SLC25A37, CHCHD3, E4F1, GP1BB, TBC1D24, ANKS6, H2BC15, DNAJC9, TNFAIP8, LARS2, GPRIN2, VPS26A, NBR1, MAN2B1, UBE2W, DFFA, ANP32B, RBM23, NME1, SLC25A51, SUPT4H1, ZBTB4, LDLRAP1, LRP10, F2R, RPL39, KANK2, RTL10, DHX9, DSC2, P4HB, SAFB, STRBP, DOCK9, RNF212B, KNTC1, GBA1, FBXL13, CFAP68, ATP7B, AIP, CD99, TRIB3, NAIF1, VPS37A, MYO1C, LMNB1, ZBTB34, SLC27A4, COL13A1, TMED1, BTBD19, ZCWPW1, XPR1, LRRC45, PAN3, VCPKMT, ACTG1, ZFP36L2, NCBP1, XPA, PPP6C, PITPNM1, TNFRSF10A, CASC3, GADD45B, MT2A, CDC37, FTL, RPUSD2, STX17, NOA1, TOP3B, METTL21C, LIMD1, ABCA7, MRPL49, ANO10, MYD88, TPMT, MADD, SHROOM1, TIMM10, TMEM238, UBAP2L, MYL12B, GNB1L, CFAP210, PIGV, SLC12A9, PSIP1, JAK2, TRPV2, PEX6, ZBTB7B, TNFSF9, PABPN1, ST6GALNAC6, PLCD1, ZNF395, RCL1, PER1, KATNA1, TRUB2, SLC25A42, PPP1R11, SEPTIN1, H2AC6, CIAO2A, SPPL2A, AGPAT5, QSER1, MKLN1, UNC5B, DYNLRB1, OSBPL5, MRPL14, OR4N2, KBTBD2, PHF13, CDC42BPA, RBL1, CLDN5, LBX2, DNAAF3, SUPV3L1, RAB3A, PCIF1, VDAC1, GTF2H1, HNRNPK, PTGES2, RPS2, RPS23, DYNLT1, HMGN2, OXSR1, NME2, GOLM2, TRAPPC8, PTTG1IP, AMBRA1, FKBP9, SLC38A2, PPAT, RSBN1L, YDJC, SASS6, MRRF, C9orf78, LHX2, SF3B6, DDX21, HES4, IBA57, ATF5, DHCR24, MED14, ARL4A, EPS15, NR6A1, TMEM116, BUB1B, CASP9, EHBP1L1, NARS1, TBC1D2, HIRA, MYCL, ABHD13, SNX9, RBM3, SDE2, CLCF1, VASP, ACBD3, TRAPPC10, EXOSC7, MEST, SLX9, GOLGA4, ZNF263, PLEKHG2, METTL5, SYF2, RPS25, SSMEM1, SLC38A8, CFLAR, ACVR1, FZD4, FMNL1, LEKR1, PTMS, RNF44, FUS, PPT2, JMJD1C, ZNF280A, INO80, FAU, IPO13, UBXN10, PRCC, JAGN1, ASF1A, BANP, TK2, HNRNPDL, DMAP1, SURF1, C10orf71, ADSS2, GAR1, EIPR1, DIPK2A, LIPT1, RO60, SF3A2, IER5, INPP5B, NABP1, UBA6, VPS52, GSPT1, KEAP1, DHRS3, CDC45, RNF168, VILL, DIP2A, NHLRC4, NAPG, DLX1, GCDH, SETD2, ACSL3, RAB31, DCUN1D3, PGM2, CHPT1, ALAD, EMP3, H2AC20, JMJD6, NPY4R, CERT1, EIF4EBP1, GPR108, SLC20A1, RHOT1, BCL3, PPIB, PNMT, CBFB, NUDT2, FBRS, KIF22, RPL36AL, BRWD1, PDGFB, RHBDD3, CCRL2, SGO1, CSRNP1, WDR38, LBH, ATP6V0E2, ING2, ITPRIPL2, TMEM273, SLC9A8, UBE2D3, CSNK1G2, NOL4L, ATG12, KAZALD1, SYVN1, SARAF, SYNJ2, CCNB2, HOXB9, LDHA, NFX1, BICD2, PDIA4, GAS6, ASPSCR1, IGF1, BCL2L13, MGA, UBC, BICRAL, MKRN2, TRAF4, TSC2, CFAP298, PDCD6IP, ING4, AIFM3, YTHDF2, RWDD2B, SLC25A33, STRA6, GSE1, CDK2AP2, LCN2, WRNIP1, LIG4, LYL1, ITPR1, TSC1, TPT1, AP5S1, TRIM14, AP2A1, FAM219B, SCYL3, PPP1R15A, THOC6, FRMPD1, RCOR2, ANAPC2, FOXJ2, ETS2, UBALD2, RALY, LYRM1, COX20, RPS24, IL25, DDX39B, NUP205, POLG, TRAM1, FOXO3, ELOVL6, ZNF282, CCND2, NMT1, GRHPR, ESYT1, TRMT13, CORO2A, TOMM5, ZC3HAV1, THAP7, PDIK1L, FGF11, SCAP, IGF2BP1, ETV5, IFNAR2, MEF2D, PRRC2A, GALNT6, PRMT2, RHOA, SMAD3, C14orf119, SEC13, DONSON, H2AZ1, HSD11B2, TSPAN4, GPSM3, SPN, UPP1, MAP4K5, JARID2, PARN, ANKRD27, ST6GALNAC1, IREB2, SHB, EVI5L, IGFBPL1, DNAJC16, MRPL30, STX4, SERPINB6, CRAMP1, PPP2R5A, KLC2, PSAP, SERTAD3, MEX3B, SLC25A32, ATF2, FBXO10, VCL, CA11, KHSRP, POLK, HSP90AB1, THRAP3, TMEM242, SMIM29, H2AC21, MMP14, ZBTB2, CKLF-CMTM1, IL6ST, NARF, RMDN3, CLPTM1, TTC32, POM121L2, ZNF821, ZNF564, ACVR2B, SET, TNNI3, LTAP1, RPS20, SLC25A1, WDR83, NAA15, IZUMO4, ADARB1, NUTF2, ITGB1BP1, VEGFA, ANAPC16, N4BP2, ZSWIM7, CENPP, ODR4, KRABD3, EXOC4, DBNDD2, S100PBP, ZNF467, ZBTB33, SLC25A20, CEBPE, PAFAH1B3, IMP3, HEXIM1, MEPCE, TSPAN15, ESYT2, TIGD3, GARNL3, ATXN2L, ANKRD39, CDKL3, WIPI1, CRY2, SLC35B4, REXO5, PEX26, UBALD1, NUP133, NDUFB10, CYBRD1, ZNF609, ABCB10, EGR1, PHOSPHO2, CCDC43, METAP1D, SDF2L1, CCDC82, ALG9, ITPKC, SAMD1, RAB6A, COMMD8, PAXX, TEPSIN, SOCS2, CSPP1, PCTP, NKTR, TNFRSF1A, B4GALT1, RING1, CDCA7, PARP16, BCOR, DNAJC25, SEC31A, POLR1G, ELF1, ARHGDIA, TNFRSF1B, APOBR, PUSL1, OAZ2, P4HA1, SHOC1, LDLR, ZBTB40, DLL4, SLC29A3, TSPAN17, AP3M1, PLXNA3, DAPK2, SND1, TPK1, SEC24A, PNN, RSAD1, CEP192, SEMA4C, CEP85, ZSWIM4, DCAF13, CDC42BPG, ZMPSTE24, RPS14, SLC37A1, PTBP3, DDIT4, SURF2, CARHSP1, NUP43, ZNF496, FBXO42, GPBP1L1, CNPY3, TRMT2A, RTN2, MLST8, C15orf61, ZMIZ1, PRAME, SSBP1, YBEY, GPX6, ATP2A3, FAM149B1, POLE2, H2AC13, SLC33A1, IRGQ, TUBB2A, HDGF, FANK1, ZNF48, LEAP2, TMPPE, U2AF2, CXorf38, BAZ1B, MPC2, EIF2AK4, GART, ATP5IF1, TNPO3, TRIM65, LRP12, LEPROTL1, CLN3, GABARAPL2, TMBIM1, RIPOR3, PLEKHJ1, CFAP20, TEP1, NOP56, KLHL18, RNF19B, LUC7L3, SRF, SLC16A1, MND1, NR1D1, ATP2C1, CDK17, PCGF1, JADE2, RNF182, VANGL1, ZNF580, PYURF, GCN1, PCID2, CBFA2T3, P2RX1, RBM18, JMJD4, MAP3K8, CRYZL1, ATP7A, FASN, ZMYND8, MTHFR, BCAP29, PLIN3, RBMX, MRPL42, CHST2, PPP3CB, WDR4, SLC22A4, POLA1, DYNC2I1, IGF2BP3, OBSL1, DDX6, RPLP2, EZH2, DALRD3, EXOSC3, ASIC4, LETM2, SLC25A12, PKNOX1, HAT1, E2F3, HNRNPA3, BAHD1, HERPUD1, ACOX1, SRA1, IER2, TET1, ZFAND6, EMD, WDFY3, RHOBTB3, NOL8, ATG9A, ANKRD12, EWSR1, ZNF341, DYRK3, ADNP, CSNK1D, TTC3, RPS18, BCL10, KDM1B, MAP3K10, ICOSLG, ADRM1, SEPHS2, SNAP29, SECTM1, GTPBP2, BBLN, SNX30, PPP6R1, TAL1, FBXL8, H2BC11, GALNT12, RCC2, GPR21, CD2AP, RAP2B, CEP57, DPP3, ZNF621, PRMT2IP, MAP3K20, EXOC3L4, MOB3A, AGPAT1, HIPK2, WDR62, ZNF367, FAAP100, DNAJB14, TES, HBP1, STXBP1, DDX17, OST4, ATR, PDCL3, MAFG, CCDC116, USO1, HMG20B, PKN3, SLC37A3, MED22, SACK1A, NDUFAF8, COQ4, CDC42SE1, FASTKD1, MTX1, TM2D1, ENO3, LRRC47, PPIL4, RNPEPL1, CDK19, KLHDC2, DR1, ITSN1, SEC61B, MAPK8IP1, PCNP, LYSMD3, MDH2, NTMT1, DENND6A, ILKAP, BCL6, CHRM4, HSPA4, LTBP3, SUSD3, EFTUD2, JRKL, ZBTB14, TNNT1, VAT1, DMXL2, ALG2, NDUFS7, LINS1, EIF2S3, DNAJC11, RGS9BP, MDK, RIC8B, WBP4, EMILIN2, MRPL40, LCA5L, OR4K2, SLC35B2, ABHD8, DDX31, KLHL28, PRDX5, STARD7, KMT2E, HS3ST3B1, EFHD2, PEX10, ARID4B, GET1, B3GALT4, MAPK1, TM2D3, ZNF74, GGH, COL18A1, AKTIP, EIF2B3, CNOT7, COMMD7, SCAND3, ADAMTS14, CHCHD1, MCM3AP, BAIAP2L1, RAB8B, MFSD11, FAM53C, GNAI3, CIRBP, SLAIN2, ZFP91, PCMTD1, RAPGEF6, TASOR, TBP, DVL2, KIFC1, RPL35, ECH1, FPGS, GBE1, TMEM158, IL27RA, BOLA1, KIAA1549, AASDHPPT, PSMG1, ATP5ME, RBIS, KBTBD6, CLIC1, RNF5, COPS7A, BARHL1, RWDD1, GORASP2, DYNC2I2, ZNF674, CD55, FADD, TCAIM, BID, ZNF398, ABHD5, ZER1, KIF13B, ADAMTSL5, BHLHE40, SEC11A, SAE1, ROPN1L, B3GNT8, IQUB, SMIM11, PWP2, REM2, KAT6A, LIN28B, DRC8, ADAM17, MINDY3, DCAF10, ZNF775, GFI1B, KPNB1, PEX16, RGL2, CCT8, PML, TJAP1, PDHX, GMPS, RFC4, GFOD2, ERLIN2, SEPTIN7, ZNF852, SLC40A1, CARD19, DYNC1I2, TXNDC2, RAD23A, EHD1, RUBCN, RAD23B, MAN2C1, ABHD16A, WEE1, CDK9, MAST1, PHF21A, SWI5, NR2F6, MGST2, GLYR1, BFAR, SPRED2, MYO18A, F2RL3, SIX5, NYNRIN, SYT15, TRAPPC4, EPM2AIP1, NECTIN2, TMEM179B, PPP1R3E, RSF1, TSEN54, H2AZ2, BRD9, TIGD5, HES1, VIM, TNIK, PBLD, YWHAH, TGFB1, P2RX6, ZNF425, PSMG4, ALKBH7, SNX33, SYNGAP1, ZNF746, PGD, CMTR2, RSBN1, KIFBP, GDE1, ZMYM4, HECTD1, KYAT1, RNASEH1, NUDT13, ZNF165, WHR1, GNG10, IRF2, RPL32, EPHA2, ZCCHC7, FADS3, POLR2L, SERPINI1, RSPH3, MRPS34, MTCL1, RLN3, TFAM, DXO, RBM34, ZC3H4, HERC1, ATP6AP1, DCAKD, PPIL2, ASS1, ZBTB5, LSM14B, ASAP3, MYL5, FYTTD1, TANGO2, SUGT1, PTPN4, CCDC61, SLC35D1, PODXL, ATF1, RPL36A, OCEL1, C11orf21, FCHO2, BRICD5, KCTD11, TRIM63, EIF5, CHMP4B, HCFC1R1, CHST14, RPS15A, ASB7, GFUS, DBP, GNG5, TNXB, TUBB2B, RPL18, GEMIN7, SLC2A1, HMGN1, PPIF, UBE2L6, TIGAR, CBR1, FZD2, PIK3C3, PIGP, GMPR, MACO1, PIK3CB, FIBCD1, ZNRD2, SRSF10, MRPS18A, CCDC8, PDE4DIP, ENOPH1, LAGE3, UNK, TNRC18, UBN1, OTUD5, PHF19, PRR14, LSS, LAPTM5, KLHDC1, TMEM69, PHLDA1, PLEKHH3, MZF1, TRIM39, SH2D3C, DECR1, SYNGR3, CPA5, CIZ1, WDR74, IL15RA, TTC33, CCDC97, PGAP4, LRRFIP2, AKR1D1, AUH, H3C12, SF3A3, ORAI3, PIP5KL1, ZNF485, IRF1, FOXL2NB, TRAF1, ATG4D, RBSN, FAHD1, CUL1, IFT46, ARF3, NEK6, DHX15, RAB5A, PYCR1, ZFAND5, RAB8A, EFHB, VGF, STYXL1, MLLT10, HEMK2, ARID3B, RNF157, ACP5, VPS26C, NKIRAS2, C21orf58, TOR1A, UBR2, USP54, ZDHHC3, CLN8, ARID1A, ETV1, AMN1, HSF2BP, PYCR3, ARNT, UFD1, SETX, ZNF280D, HNRNPR, IFT140, PCBP1, ADK, KIAA0040, HSPA5, APIP, UBR5, EIF4E, CCR5, CHST9, ZSCAN31, TAPBP, UCHL5, RASGRP2, PICALM, AIF1L, CBLL1, MGAT2, THAP9, CASKIN2, NME3, HEPH, CUL9, HPS5, ZMYM3, WDR83OS, PCNX3, ACIN1, CEP135, TXNRD2, SERPINB1, NOTUM, MDM2, KLHDC10, MYCBP2, POFUT2, DDI2, PARP2, CYB5R4, CDC27, GNAZ, CYTH2, DDX42, SLTM, TMEM259, UQCR11, FAM187A, NFIC, CMBL, LPXN, SWSAP1, SUV39H1, ZFP36, B4GALT3, RBBP4, SGK3, MTF2, NET1, DGCR8, ZBTB7A, HAGH, PC, VAPA, GSN, PDE4A, CHMP1B, EIF2D, SAR1B, TBX1, PTGES3, CUL5, RPL28, TCP11L2, NUP214, SIPA1, DCAF7, TFE3, PRR4, RPS8, ALDH1B1, KIAA0319L, GPR137, ANKHD1-EIF4EBP3, RXRB, PPM1D, RAB12, ARMC10, PANX1, AQP3, NFIL3, YWHAG, GALK1, FLYWCH2, CTF1, ZSCAN2, PRR19, PSMB5, FCRLA

Column: supp_gkv642_nar-00838-x-2015-File004.xlsx-Supplemental_Table_3-Unnamed_2
Caption: SUPPLEMENTARY DATA
Genes (124): EIF2B5, ZBTB7B, ZMYM3, PRRT1, SPN, FASTKD1, ELOVL6, LSG1, TMBIM6, IL6ST, IGF1, SYNGAP1, SH2D3C, ATF6B, LIN28B, TOMM40, CISD2, APOBR, CFAP20, WDR83, VAT1, CEP57, GLRX, H2AC13, SLC9A8, EIF2B3, UBE2D3, LEAP2, STAT6, TJAP1, ETV1, CUL5, BAZ2A, RNPEPL1, AQP10, RAB33B, AASDHPPT, FAM76B, BCL6, H2AC21, MAN2B1, MYO18B, MRPL49, SLC40A1, COX7B, FPGS, RPL39, EIF4E, CA11, EMP3, FANCM, S100A2, MYD88, CNOT8, DVL2, PRDX1, TMEM92, RPRD2, UNC13D, OAZ2, TNXB, BOLA1, ATP7A, FAM53C, PPT2, PARP2, EBI3, HJV, CCDC12, H2BC13, HES1, TNFRSF1A, ING4, FKBP3, APOC1, CDKL3, OSBPL5, RAP2C, PIGY, HRC, IL25, GET1, UBE2B, PPP1R11, MRPL48, HEPH, H2BC11, ATP5IF1, LAGE3, EIF2D, PNMA1, CEP85L, RPL36A, FAU, DCP1B, H2AC20, TNNT1, CLN3, KLF1, CCDC61, THOC6, HCFC1R1, IFNGR2, FCRLA, THRAP3, POLR2A, BANP, NTMT1, ATP2C1, KDM6B, CCND2, KBTBD2, ZC3H4, CDC37, AARS1, CD68, BTBD19, CDK19, AMN1, GTF3C2, BCL10, H3C12, GAR1, FAAP100

Column: supp_gkv642_nar-00838-x-2015-File004.xlsx-Supplemental_Table_3-Unnamed_3
Caption: SUPPLEMENTARY DATA
Genes (133): RNF212B, CDC27, CNOT4, UBC, RIOK3, METAP1D, PML, ACSM3, GPR21, HSPA5, ZKSCAN3, LRRFIP2, OR4N2, RABGAP1, RPL18, NFX1, FBXO10, CCR5, NDC80, ZNF165, EXOC4, BRK1, SETD4, TXNDC2, CKLF-CMTM1, RHOBTB3, IGLL5, KNL1, BUB1B, H2BC12, TMCO6, NOA1, SEC13, SLC25A12, SPHK2, RBM23, TMEM116, COA6, EIF2S3, ZNF189, CPA5, MTFR1L, SCAP, PSMD5, SCYL3, CLDN5, DLX1, SRGN, BRWD1, ZCCHC9, OR4K2, DHRS9, LIMD1, GSN, TTC32, RNF5, OR4C5, SACK1A, MRPS18B, MLLT11, THUMPD1, RBM39, CLN8, PSAP, SSMEM1, STX17, GPX6, NUDT13, PITHD1, MS4A3, ALG2, CRADD, MRRF, TYMS, PRAME, SET, TMEM273, SEC61B, APBA2, PAFAH2, EEF2, ZNF280A, ZBTB6, VCPKMT, SRSF1, SHOC1, TRMT5, JAGN1, MRPL50, ASAH2, RALBP1, METTL4, PIK3C3, PDCD6IP, PSMB11, CIAO2A, PBLD, TRIM63, SLC7A8, TMEM209, NBR1, NUP205, VILL, RPL34, HEXIM1, RPL32, SEC11A, CEP41, ST6GALNAC1, NUDT2, BCL2L2, P2RX6, KIF24, RBM18, FAM184A, CKLF, TBP, TTC33, THOC1, CCRL2, BRCA1, OR4K5, HEMGN, NRDC, SERTAD2, WDR74, GNAI3, ERP29, CCDC43, AGPAT1, DGCR6L, PSMD14, DNAJC9

Column: supp_gkv642_nar-00838-x-2015-File004.xlsx-Supplemental_Table_3-Unnamed_4
Caption: SUPPLEMENTARY DATA
Genes (855): GAS6, TOR2A, EML2, DCAKD, CFLAR, MAFG, RPS23, SF3A3, ANKRD23, GPBP1L1, UBR2, PGD, SASS6, LBX2, SAFB2, VPS37A, BLOC1S3, FGF11, PHF21A, ATP5ME, GCDH, PPP1R15A, TRAPPC4, STARD7, FYTTD1, STRA6, ABCA7, TTC19, CHST14, GFOD2, RAB8A, DNAJC27, ZNRD2, ERLIN2, WDFY3, COMMD7, ZFAND5, ZFAND3, SYVN1, C11orf24, PPP2R5D, METTL23, DNAJB2, CHMP1B, ZNF821, CUL9, RNASEH1, ACVR1, PIK3CB, CARNMT1, DR1, MAP3K10, LRIG2, MZT1, LEF1, RHBDD3, ADAMTS3, SF3B6, SLC25A33, KIF2A, TIGD5, GPR137, ZNF581, TMEM68, TFE3, DKC1, EFTUD2, GDF11, SYNJ1, TIGD3, DCK, HSPA4, USO1, SGTB, KAZALD1, ANKMY2, KHSRP, ATF1, AKT2, ZDHHC17, MRPL30, DHCR24, RAP2B, USP38, MED14, IRGQ, DCAF13, PPIL4, SNAI3, KIF5B, SERPINI1, COMMD3, LSS, RNF44, PUSL1, TK2, NARS1, ASF1A, FKBPL, UPP1, TMEM69, UBAP2L, MBLAC1, ZNF564, CDC42EP2, ZER1, ZNHIT1, WDR83OS, ZNF768, VCPIP1, NINJ1, GFUS, PHLDA1, NRROS, ACIN1, ZNF395, EPHB4, ME1, TMEM179B, NOTUM, THAP8, RASIP1, AP5S1, TNFSF9, OST4, AKIRIN1, PTPN9, MGAT2, TCFL5, ATP7B, CYBRD1, IFT46, C11orf21, COL13A1, GBA1, EVI5L, CASC3, SLC25A32, SAFB, PPP1R9B, SIRT7, PCGF3, HDGF, KCTD11, PRR19, HAGH, UBL4A, RPS19, TMEM158, OTUD5, IL27RA, PARP4, NUMBL, MAPKAPK3, NAA35, PIM2, CTR9, ETV4, SNAPC4, SKIC2, IGF2BP3, KBTBD6, DNASE2, COMMD8, GGPS1, USP54, PGM2, MAPK8IP1, PHACTR4, JMJD4, ZZZ3, ACTG1, ASAP3, MLST8, CNOT7, GBE1, TMEM102, PCMT1, SLC25A20, RNF157, IRX5, CRAMP1, RFX1, VASP, SNX33, PC, ETS2, SMAD7, FBXO42, USP21, PPAT, MDH2, KCTD13, MTF2, ABCB10, TMEM50B, LRRC45, SYNJ2, RAPGEF6, TSC2, UNC5B, TRIB3, HSD11B2, STX10, PPP6R1, TRMT112, ZBED5, VDAC1, MGST2, PRDX5, CAND1, CCDC97, RAB5B, PDGFB, POLA1, BORCS6, MLLT10, ING2, SZRD1, BCS1L, TIGAR, RNFT1, SLC29A3, PDHX, EMD, FAXDC2, CDC42BPG, LPXN, ADAMTSL5, ANKRD39, PAFAH1B2, TAF1, ASS1, FLYWCH2, EME2, CLP1, POFUT2, ATG4D, TBXA2R, KBTBD3, FAM187A, ARMC6, ICAM4, SPRY4, CASP9, SLTM, ARFGAP2, KATNA1, PCNX3, SSBP4, CASKIN2, CTCF, SLC25A35, PYCR3, MPDU1, TCP11L2, BCOR, CD99, ARID4B, NABP1, TRPV2, MRPL42, GPSM3, ALG11, TBL3, FKBP9, TIMELESS, QSER1, UBE2L6, JUN, TNRC18, CDK9, ZSWIM8, MSRB1, SMIM14, SNX30, E4F1, LIG4, RFC4, NELFE, CCNB2, CSTB, SUGT1, MRPS34, RCC2, PLIN3, SRF, TSPAN17, FTL, ZNF674, DDI2, ATF5, PCIF1, NFIC, CARHSP1, ABHD8, SERPINB9, CTCFL, FASN, KLF16, H2AC11, EWSR1, ATG12, MAD2L1BP, REX1BD, NMT1, ZBTB9, MDK, NARF, ULK3, H3-3A, RPL36AL, AGPAT3, NDUFAF8, ARHGDIA, FOSL2, RPS6KA1, PPP1R13L, FOXK2, ANKHD1, PDXK, VGF, YWHAH, MND1, SYNGR3, TFEB, PFN1, STMN3, CARD19, SINHCAF, ZSCAN2, ARID1A, SAMD1, TENT5B, LYL1, TNFRSF1B, KCNC3, ODC1, HAUS4, SEMA7A, F2RL3, USP34, PEX6, AP1M1, AMBRA1, ICAM5, GOLM2, FBXL8, BCL3, DCUN1D3, LMNB1, SUV39H1, REXO1, U2AF2, CCDC88A, EGR1, MFSD12, PTTG1IP, ATXN2L, RAVER1, PYCR1, SEMA4C, MOB3A, MNX1, ANKRD12, ZNF143, HS3ST3B1, ABCF3, G6PC3, MAP3K11, DIPK2A, COL18A1, KLHDC2, ZBTB7A, SLC12A9, RBL1, TNIK, ZBTB48, WDR81, DNAAF9, ATP2A3, NDUFAF3, ECI1, GSE1, GALK1, ETF1, SKIDA1, HES4, CUL7, PSIP1, RBM26, PEX10, ANKRD27, ETV5, UBA2, PTGES3, DNAJC11, IRF2, MRPL34, UBE2Q2, ZNF467, NDUFS7, RAD23B, WIPI1, CDK17, CXorf38, CENPX, C15orf61, AKAP8, SUGP2, FKBP8, NR1D1, ACBD3, ADCK5, RGL2, RBIS, ZNF446, POU2F1, IRF1, SEPTIN1, BICRAL, PCSK4, E2F8, PGP, RABEP2, SPAST, ATP6AP1, SEC24A, CFAP298, TBC1D24, GLG1, SIPA1, ZFP36L2, SLC35E1, TRAPPC8, FHDC1, PAQR4, RNF168, CEP135, AP2A1, UBR5, SMPD1, ATR, RAB3A, PPP6C, EIF4EBP1, GCN1, SAR1B, PCMTD1, PRCC, LRP10, ENO3, RGS9BP, PPIB, GNG5, MYO1C, OCEL1, WBP4, MAP3K8, NDUFC2, BARHL1, DPP3, PDE4A, ATP6V0C, SIK1, SYDE2, CLDN6, GLA, IGF2BP1, LTAP1, NAPA, STYXL1, NXT1, PANX1, SMG9, COPS7A, WDR91, ANAPC16, ZFP36, DOCK9, RHOA, COCH, TOB2, ZNF385A, PCID2, OBSL1, ARNT, AIP, RCAN1, MAP2K5, ZFP91, CLPTM1, CEP192, SOCS2, CERT1, RWDD1, KMT2A, POLK, IZUMO4, TMEM259, COQ8B, DAZAP2, FCHO2, HDAC6, CRY2, FAM131A, ACBD5, PPOX, REV1, CSNK1D, MAST1, ZFYVE16, ANXA7, PGPEP1, EID2B, ZC3HAV1, KLHL21, NFATC2IP, FOXO3, TBCC, TAPBP, BMPR1A, RPL27A, SSH1, VIM, IPO13, NME3, PPM1H, KCNN1, CHD4, ENGASE, PRRC2A, SLC25A10, SHROOM1, PLOD3, HERPUD1, PLEKHG2, PYURF, GGH, LRRC8C, ITGB1BP1, NEK6, ZNF212, NOL3, EHD1, RYR1, PITPNM1, LYRM1, PCNP, FBRS, LRRC47, FMNL1, DUSP1, REPIN1, EHBP1L1, RTN2, SLC35D1, RPS8, IPO4, CFAP68, MORC3, UBALD1, UFSP1, DOT1L, ACVR2B, B3GALT4, FAM219B, SLC2A1, PDCL3, SEPTIN7, MADD, RNF213, MAGT1, DOP1B, KLHDC1, ACOX1, IER2, CD63, KAT6B, H2BC21, RNF170, NOP56, PPP1R12C, PLXNA3, SSNA1, PDIA4, ECH1, UBE2W, ZNF428, CS, NTHL1, ARID3A, ZNF341, ADRM1, CSNK1G2, LTBP3, SERTAD3, NDUFB10, ATRIP, PPA1, SMAD5, FRYL, POLR1G, HMGN2, CORO2A, NQO2, TMBIM1, TRIM65, UBN1, DFFA, CHMP6, WEE1, ABCC5, JMJD6, YWHAG, KIAA1549, MNT, PLEKHJ1, ITPKC, POLR2L, CREBRF, CPSF3, ALG9, N4BP2, ABHD13, MAP4, LMO4, LIPT1, PPP1CC, KIF13B, MYL5, ACSL3, PAICS, CDH24, TRNP1, TBK1, MZF1, ZNF707, TRMT13, SWSAP1, TSEN54, KANK2, ORAI3, GTPBP2, HMX3, CSPP1, KEAP1, MKRN1, CISH, RASGRP2, POLR1D, ZNF48, LRFN4, WDR62, H2AZ2, GADD45B, DECR1, CLCF1, NLN, LEPROTL1, COX5A, DENND6A, GEMIN7, PIP4K2A, MATR3, LARS2, DHX15, FADS3, RPP40, BAIAP2, DDX59, GRB2, METTL21C, SLC25A42, HNRNPA2B1, RSBN1L, APPL1, RSAD1, FOXJ2, UBA6, ZSWIM4, LSM14B, DBP, CHMP4B, ISOC2, IFT140, RPS25, KDM4B, ARHGAP12, LBH, CA13, IBA57, LDHA, KDM1B, PARP16, RHOT1, DDX6, ANKZF1, PEX14, UBE2K, XPO1, OXSR1, HMG20B, IER5L, TMEM238, MEF2D, ZSWIM7, MYCBP2, EZH2, CBX3, FAHD1, ACAA1, PIGX, ZNF142, RUBCN, SP4, SF3A2, CDC25C, MYBL2, UBE2H, LAMA5, ZNF282, FOXL2, FAM89B, HOOK3, CBFB, IMP3, MDM2, RPL28, C2CD2, TGFB1, PDLIM7, SANBR, ENOPH1, HNRNPH2, ANAPC2, GSDMD, LNX2, DNAAF3, BAIAP2L1, ANO8, PER1, NUTF2, CCDC180, ATG9A, FAM228B, RLN3, BAHD1, CDC42SE1, PRR4, ZNF398, SLC29A2, NUP153, ABCC1, SLC35B2, ANKHD1-EIF4EBP3, NR2F6, SETD2, RPLP2, DNAJC16, FOXL2NB, REEP6, BAX, ATP2A2, MYO18A, YTHDF2, ZBTB4, CIRBP, TPMT, ELF1, ATP6V0E2, RANBP3, MAZ, BAMBI, ACOT7, CNOT6L, EEF1D, TGS1, ADCK2, GPR108, TNFRSF10A, NUP62, B3GNT8, CYTH2, USP46, SMIM29, TCTA, MLXIPL, MFN2, BAZ1B, UQCR11, SGK3, EEIG1, SPPL2A, BMI1, ZNF425, SPEN, NUP43, CTF1, DCXR, PEX16, RPL36, JARID2, ACHE, SPINT1, TUBB2A, NTN3, CNPY3, H2AZ1, KIF21A, RAC3, PODXL, USP49, APIP, CYB5R4, ALKBH7, TNFRSF12A, TM2D1, NECTIN2, ZNF496, TPT1, LDLR, SIX5, HNRNPDL, AHCYL2, ICOSLG, OAZ1, ZNF296, TEPSIN, PIDD1, CDK2AP2, PTDSS2, PAFAH1B3, B4GALT3, PTMS, RAB6A, DALRD3, RCOR2, FHOD1, GRB10, TSPAN4, NOL4L, KIAA0319L, THAP9, SPRED2, GLYR1, PAN3, PNMT, SEC31A, PHF13, SOX12, GALNT6, MTDH, ZNF641, KLC2

Column: supp_gkv642_nar-00838-x-2015-File004.xlsx-Supplemental_Table_3-Unnamed_5
Caption: SUPPLEMENTARY DATA
Genes (43): MMP14, FADD, PLAUR, ARHGAP45, UBASH3A, BRICD5, ZNF747, TLE2, NOXO1, MTCL1, EPHA2, WHR1, ASIC4, TNNI3, ZNF783, HSF4, TSPAN15, PSMG4, P2RX1, MEGF8, SLC37A3, SLC38A8, SMKR1, F2R, LETM2, ST6GALNAC2, ST6GALNAC6, VPS26A, PTPRCAP, TRABD, TUBB2B, CFD, NHLRC4, PLCD1, JADE2, CHRM4, FLNA, PRMT2IP, PCGF1, PTMA, ZC3HAV1L, SECTM1, ZBTB22

Column: supp_gkv642_nar-00838-x-2015-File004.xlsx-Supplemental_Table_3-Unnamed_6
Caption: SUPPLEMENTARY DATA
Genes (647): LTN1, TRAF4, LHX2, EIPR1, RNF182, KIAA0040, C21orf58, RAB5A, TRMO, IL15RA, COL15A1, GSPT1, CBFA2T3, TRIM33, H3-3B, SLAIN2, RXRB, DIP2A, EIF2AK4, KLHL18, KLHDC10, DGCR2, TAL1, MCM3AP, CCDC116, NOL8, GTF2H1, GTF3C4, ZNF76, AUH, EXOSC3, ATP1B3, DLX2, PPIF, SERPINB1, PGAP4, RSBN1, TMEM53, ZMPSTE24, CDC45, RAB8B, GAPVD1, GNG10, NUP133, RBBP5, MRPL33, ZCWPW1, DSTYK, CHCHD1, MAP3K20, KAT2B, ZSCAN9, ZCCHC7, HSD17B8, TRAPPC10, ACTR3C, BMF, GFI1B, WRNIP1, ZBTB34, ARMC10, ADAMTS14, EFHD2, ZSCAN30, FRMPD1, CCDC47, UBE2G2, DAPK2, NAPG, TFAM, DSC2, MRPS18A, PHF19, RO60, EPS15, UBALD2, VPS26C, TOMM34, SLC24A1, NET1, CYREN, C9orf78, RAD21, ZBTB14, KLHL28, MAN2C1, SRA1, RIC8B, ASB7, DLL4, ABCF1, ZNF280D, BTBD1, DMAP1, DYNC1LI2, DMXL2, NUMB, RING1, GMPS, ZNF239, FBXO5, SH3BGR, MAN1A1, RPL12, PRMT2, RNF19B, HMGN1, TOR1AIP1, HNRNPF, TANGO2, MAN2A1, IREB2, CSRNP1, UCHL5, SUSD3, DYNLT1, MRPL52, TET1, ATP5PO, PICALM, PTBP3, DHX9, TRIM14, LPIN2, SHB, RICTOR, SAE1, PPM1F, CDC42BPA, PPP2R5A, DDX21, ZBTB21, CHST2, ANKS6, RAN, BPGM, BCL2L13, MLH1, ZNF621, SLC33A1, TRAM1, ABHD5, SURF1, HIRA, OIP5, IFNAR1, KYAT1, PDIK1L, YBEY, AP3M1, MEX3B, DCAF6, INO80, ATP6V1E1, INTS14, PIGV, SMARCA5, AIF1L, ZFAND6, NCBP1, ESYT2, SERPINB6, TMEM63B, DBNDD2, SEPTIN5, EIF2S2, ZNF746, CEPT1, CHCHD3, SLC25A25, CEP85, DDX5, RPS15A, PSMB1, ITFG1, LEKR1, GOLGA4, COX20, TMPPE, NDUFS4, MKRN2, TBX1, VPS52, ZNF263, NR6A1, MED22, DYNLRB1, IER5, RPUSD2, SDE2, UNK, CLCN6, CD2AP, HPS5, PSMB5, RBM3, ADSS2, MRPS23, ADNP, SON, MYL12A, RTL10, ZNF74, TRMT10B, XPC, RPS20, C9orf43, RALY, TPR, SNX1, PIGP, RAB12, TMOD1, PPP1R3E, CBLL1, SLC20A1, TRIM32, PSMA5, STRBP, HEMK2, SLC38A2, DDX17, RPS2, CMTR2, ECD, SH3BGRL3, SLC25A1, TBC1D13, SPACA9, GOLPH3, RPS18, DDX42, RPL7A, ROR2, TATDN3, DNAJB12, FRG1, BID, ZSCAN31, DMTF1, SUSD1, KIF22, MSH5, TIMM10, MINDY2, CUL1, CRKL, MFSD11, RPS24, EIF5, ZNF580, GORASP2, NAIF1, RMI1, OXA1L, SYT15, ZNF485, RANBP1, RERE, CLIC1, ZNF250, UGCG, GABARAPL2, VSIR, BACH1, RPSA, ATXN7L3, TRMT2A, ABHD16A, PDK1, ANPEP, ZNF777, ZBTB33, XPA, S100PBP, JRKL, WASF2, FZD2, PHKB, GMPR, PNN, FAM149B1, FZD4, VCL, STXBP1, EPM2AIP1, DCAF17, RSF1, VAPA, ERI2, RBMX, DXO, SLC25A51, SEC22C, TASOR, ZNF775, SRSF2, AKR1D1, PARN, BCAP29, PPP3CB, RPL35, IQUB, KAT6A, COQ4, RBM34, BICD2, IZUMO1, LUC7L3, CENPP, LINS1, ESYT1, MYL12B, GP1BB, PSMG1, UBN2, TOR1A, ALDH1B1, FUS, TEX10, B4GALT1, SOCS5, EMILIN2, ZMYM4, HERC1, MED15, PPM1D, SYF2, CCT8, SLC16A1, POLG, CERS6, STOML1, TCAIM, DYRK1A, LRSAM1, RCL1, DRC8, SLC22A4, TPK1, KIFBP, MINDY3, KIF9, TTC3, NBPF1, HAT1, SS18, GALNT12, LSM3, NKIRAS2, P4HB, ZDHHC3, PPIL2, XYLB, RAPGEF1, HNRNPH3, RPS27L, TNPO3, DDX39B, TMED1, AIFM3, TEP1, CTSZ, RBSN, NAA15, PTPN4, SMCHD1, HOXB9, SNAP29, PI4KA, LYSMD3, HNRNPU, SLC25A37, NCAPG2, YES1, EXOSC7, AKTIP, MYCL, METTL8, SCAND3, UPF2, USP15, SIRT1, REXO5, ALAD, CHPT1, ANGPTL2, DONSON, TOMM6, SNX9, DRAM2, TRUB2, ATF2, SPTAN1, PARP12, SARAF, ADARB1, YIPF3, SLC35B4, LRP12, MTHFS, ITSN1, MRPL14, DLK1, RAB31, TNFAIP8, RMDN3, ZMYND8, MTHFR, SS18L2, DHX32, IGFBPL1, ASPSCR1, HECTD1, ECI2, SLC37A1, C10orf71, USP20, PCTP, CHST9, CCDC82, HIPK2, FEM1B, MPC2, ZNF622, SND1, PCNT, NDUFV2, DCAF10, CALR, MT2A, SETD5, SAR1A, NKTR, ARF3, TRIP13, PCBD1, RPL15, NUP214, ARCN1, ENO1, BHLHE40, CLTCL1, KMT2E, RWDD2B, MAPK1, GNB1L, STX4, DYNC1I2, NYNRIN, UBXN10, NPY4R, PTGES2, TOGARAM1, TES, DCAF7, SNX16, DDX50, THAP7, TRIM39, PKNOX1, RAD51C, IDI1, HIGD1A, LRRC8A, ARL4A, SSBP1, ZBTB5, AGPAT5, GARS1, FDXR, STX6, RNF20, GARNL3, DNAJC25, KDM6A, HNRNPK, C14orf119, MRPL40, FMC1, LDLRAP1, PSMD12, JMJD1C, PKN3, DYNC2I1, HNRNPA3, ZCCHC24, C22orf39, ARPC5L, RBBP4, TMEM242, ANP32B, H2AC6, H2BC15, C14orf93, ZNF311, BLVRB, ZNF609, ZFP69B, DDIT4, RPP21, ZNF146, NSMCE1, P4HA1, LCA5L, ODR4, FRS3, POLE2, NME1, MAP4K5, ANO10, IFNAR2, ARVCF, SGO1, XPR1, PAXX, GART, SNRK, STMP1, PCBP1, POLE3, E2F3, FANK1, RUFY2, ADAM17, ZNF367, RSPH3, DYRK3, TSTD2, SPOP, RAD23A, EFHB, THBS3, ITPR1, CIZ1, HNRNPR, HSP90AB1, KNTC1, SEPHS2, DNAJC25-GNG10, SACM1L, DPM2, VANGL1, CDCA7, NME1-NME2, ARID3B, DNAJB14, SMIM11, MEPCE, SMARCC1, TOMM5, PHOSPHO2, GNAZ, COMT, ZBTB40, ILKAP, MCU, TMEM9, CRYZL1, SLC27A4, SUPV3L1, USP9X, SUPT4H1, DYNC2I2, ZNF823, TXNRD2, ZMIZ1, MTX1, CMBL, HSF2BP, SURF2, METTL5, GRHPR, PIP5KL1, ZNF852, U2SURP, PWP2, TSC1, EHD4, CCDC8, GPRC5C, PAXIP1, KLHL22, NFIL3, BRD9, KPNB1, SRSF10, TM2D3, NME2, JAK2, RPS14, STRIP2, VEGFA, PRPF38B, GDE1, FAM20B, MKLN1, DGCR8, ZBTB2, AQP3, ROPN1L, P4HA2, KRABD3, ADK, CYP2R1, YDJC, PEX26, DDX31, FLVCR1, NUSAP1, HBP1, CFAP210, POLG2, BRAF, MACO1, PABPN1, RIPOR3, DNAJC7, FAM78A, MGA, H2BC4, RPL37, UPF3A, SFT2D2, SLX9, TSC22D2, KLHL20, YARS1, TBC1D2, FAM120A, SWI5, PLEKHH3, CREB3L2, SMAD3, SDF2L1, UFD1, BFAR, U2AF1, ID1, H4C3, TOP3B, FBXL13, KIFC1, TGFBR1, ZNF521, BBLN, CD55

Column: supp_gkv642_nar-00838-x-2015-File004.xlsx-Supplemental_Table_3-Unnamed_7
Caption: SUPPLEMENTARY DATA
Genes (28): PRR14, STX16, INPP5B, PDE4DIP, ACP5, LAPTM5, ZDHHC8, ITPRIPL2, MEST, WDR4, EXOC3L4, POM121L2, SETX, DHRS3, TRAF1, FIBCD1, REM2, QRFP, ZNF786, LCN2, ENG, GPRIN2, KCNN4, CEBPE, ESS2, CBR1, AIFM2, WDR38
